Paper: PMC11882939 (part 2 of 4)
Source: Rummagene, which extracts columns of genes from supplementary tables. Genes are given as human symbols even where the study used another organism, and not in the table's order.

Column: 42003_2025_7842_MOESM4_ESM.xlsx-RI_sgRBPMS-1-geneSymbol
Genes (2451): AAAS, AACS, AAMP, AARS1, AASS, ABCA2, ABCA7, ABCB6, ABCB8, ABCC10, ABCC3, ABCC5, ABCD4, ABCF3, ABCG1, ABHD11, ABHD14A-ACY1, ABHD14B, ABHD16A, ABHD17A, ABHD4, ABL2, ABTB1, ACAA1, ACAD10, ACAD11, ACAD8, ACAD9, ACADVL, ACBD4, ACCS, ACP2, ACP6, ACP7, ACTB, ACTG1, ACTMAP, ACTR10, ACTR1B, ACTR3, ACVR2B, ACY1, ADA, ADAM17, ADAM8, ADAMTS1, ADAMTS7, ADAR, ADARB1, ADCK5, ADCY3, ADCY6, ADD1, ADGRB2, ADGRF1, ADM, ADSL, AFTPH, AGER, AHCY, AIFM1, AK2, AKAP1, AKAP8L, AKIP1, AKNA, AKR1B1, AKR1C1, AKT1, AKT2, ALAD, ALDH16A1, ALDH3A2, ALDH3B1, ALDH4A1, ALG10, ALG9, ALKBH2, ALKBH6, ALPK1, ALS2CL, AMBRA1, AMD1, AMDHD2, AMT, AMZ2, ANAPC5, ANK3, ANKHD1-EIF4EBP3, ANKMY1, ANKRD11, ANKRD13B, ANKRD13D, ANKRD28, ANKRD36B, ANKRD52, ANKRD54, ANKS3, ANKZF1, ANO1, ANO7, ANO9, ANXA4, ANXA5, AP1G1, AP1G2, AP1M2, AP3B2, AP3D1, AP4M1, AP5Z1, APAF1, APBA3, APBB1, APBB3, APEH, APEX1, APOL3, APTX, AQP3, AQR, ARAP1, ARAP3, ARF1, ARF5, ARFGAP1, ARFRP1, ARGLU1, ARHGAP21, ARHGAP23, ARHGAP26, ARHGAP27, ARHGAP30, ARHGAP32, ARHGAP33, ARHGAP35, ARHGAP4, ARHGAP45, ARHGDIA, ARHGEF1, ARHGEF16, ARHGEF18, ARHGEF39, ARHGEF4, ARHGEF40, ARID1A, ARID5A, ARL16, ARL2, ARL6IP4, ARL8A, ARMC10, ARMCX4, ARPC3, ARRDC1, ARSA, ARSJ, ARTN, ASAH1, ASB13, ASCC2, ASIC3, ASL, ASPSCR1, ASXL1, ATAD3A, ATAD3B, ATAT1, ATG13, ATG16L1, ATG16L2, ATG3, ATG4B, ATG4D, ATG9A, ATOSB, ATP13A1, ATP13A2, ATP1A3, ATP5F1D, ATP5MC1, ATP5PO, ATP6AP2, ATP6V0B, ATP7B, ATPAF2, ATR, ATRIP, ATRX, ATXN2L, ATXN7L2, AUP1, AXIN1, B2M, B3GALNT1, B4GALNT1, B4GALNT3, B4GALNT4, B4GALT3, B9D1, BAP1, BAX, BAZ2A, BBS1, BBS2, BCAM, BCKDHA, BCKDK, BCL2L11, BCL3, BCLAF1, BCO2, BCS1L, BDH2, BDNF, BECN1, BEST1, BHLHE40, BICD2, BICDL2, BID, BIRC2, BIRC5, BLTP2, BLVRB, BMAL1, BMI1, BOC, BOLA3, BPHL, BRAF, BRAT1, BRD2, BRD9, BRF1, BRMS1, BRPF1, BSDC1, BTBD19, BTBD3, BTF3, BTN3A1, BTN3A2, BTN3A3, BUD23, C12orf56, C14orf93, C19orf33, C19orf47, C1D, C1R, C1orf159, C1orf174, C1orf35, C21orf58, C2CD2L, C6orf136, C8orf33, C8orf58, C9orf72, CACNB3, CACNB4, CACTIN, CAD, CALB1, CALCOCO1, CALM3, CAMK1, CAMK2B, CAMKK1, CANT1, CAPG, CAPN1, CAPN10, CAPN12, CAPN2, CAPRIN2, CAPZB, CARD19, CARD8, CARD9, CARM1, CARMIL2, CARS1, CARS2, CASC3, CASKIN2, CASP1, CASP2, CAST, CATSPER2, CBARP, CBLB, CC2D1A, CC2D1B, CC2D2A, CCAR2, CCDC125, CCDC136, CCDC14, CCDC150, CCDC157, CCDC159, CCDC180, CCDC24, CCDC28B, CCDC57, CCDC78, CCDC82, CCDC88A, CCDC88B, CCDC90B, CCDC9B, CCHCR1, CCN1, CCNB2, CCNDBP1, CCNK, CCNL2, CCS, CCT6B, CCT8, CD151, CD164, CD22, CD274, CD276, CD37, CD46, CD55, CD82, CD9, CDC23, CDC37, CDC40, CDC42SE1, CDCA2, CDCA3, CDCA5, CDCA7, CDIN1, CDIPT, CDK10, CDK11A, CDK16, CDK18, CDK2, CDK20, CDK4, CDK5RAP3, CEACAM19, CELSR1, CELSR2, CELSR3, CENATAC, CENPT, CENPV, CENPX, CEP104, CEP120, CEP131, CEP164, CEP170, CEP192, CEP290, CEP350, CEP83, CEP95, CERS2, CERT1, CETN2, CFAP119, CFAP20, CFAP298, CFAP410, CFAP69, CFB, CFH, CHCHD5, CHCHD7, CHD2, CHD4, CHD6, CHD8, CHID1, CHKB, CHMP1A, CHMP2A, CHTF18, CHTOP, CIAO1, CIAO3, CIBAR1, CIITA, CIMIP2A, CIRBP, CIZ1, CKAP2L, CKB, CLCN2, CLCN3, CLCN4, CLCN7, CLEC16A, CLEC7A, CLIC3, CLK1, CLK2, CLK3, CLK4, CLMN, CLN3, CLPP, CLPTM1L, CLTCL1, CLU, CLUH, CMTM4, CNBP, CNKSR1, CNKSR2, CNNM3, CNOT3, CNPPD1, CNTROB, COASY, COCH, COG2, COG4, COL1A1, COL4A1, COL7A1, COL9A2, COMMD3, COMMD4, COMMD7, COMTD1, COP1, COPA, COPG1, COPS3, COPS5, COPS6, COQ10A, COQ6, COQ7, COQ8A, COQ8B, CORO1A, COX4I1, COX7C, CPLANE1, CPNE1, CPNE2, CPNE3, CPSF1, CPSF7, CPT1B, CPT1C, CRACR2B, CRB3, CREB3, CREB3L4, CREBZF, CRELD1, CRIP2, CRTC2, CSAG1, CSF1, CSF3, CSK, CSNK1D, CSNK1G2, CSNK2A1, CSRP1, CSTPP1, CTC1, CTCF, CTDNEP1, CTNNB1, CTPS1, CTSA, CTSF, CTU2, CUEDC1, CUL7, CUL9, CUTA, CWC15, CWC25, CXCL2, CXCL3, CXXC1, CXorf38, CYB5A, CYB5D1, CYB5R1, CYB5R5, CYBA, CYP1A1, CYP27A1, CYP27B1, CYP4F12, CYP4V2, CYTH2, DALRD3, DAP3, DAPK1, DARS2, DAXX, DBF4B, DBN1, DBNL, DCAF11, DCAF13, DCAF15, DCDC1, DCTN1, DCTN2, DCUN1D4, DCXR, DDB2, DDIT3, DDR1, DDX11, DDX17, DDX19A, DDX23, DDX24, DDX27, DDX39A, DDX39B, DDX3X, DDX41, DDX46, DDX47, DDX5, DDX51, DDX52, DDX55, DDX56, DECR2, DEDD, DEF8, DENND2B, DENND4B, DENND4C, DENND5A, DENND6B, DEPDC1, DERL2, DERL3, DET1, DFFB, DGAT1, DGCR2, DGCR8, DGKA, DGKZ, DHPS, DHRS1, DHRS12, DHRS2, DHRS4L2, DHX37, DHX38, DHX57, DHX8, DHX9, DISP1, DKC1, DLG1, DLG3, DLG4, DMAP1, DMKN, DNAH1, DNAH11, DNAJA3, DNAJB12, DNAJB2, DNAJC11, DNAJC2, DNAJC4, DNAJC7, DNASE1, DNHD1, DNM1, DNMT1, DOCK6, DOCK9, DPAGT1, DPF1, DPH1, DPH7, DPM2, DPP3, DPP7, DPP9, DPY19L3, DRAP1, DRC12, DRC3, DRC4, DRG2, DSN1, DTX3, DUS1L, DUS3L, DUS4L-BCAP29, DVL1, DVL2, DVL3, DXO, DYNC1H1, DYNC1I2, DYNC1LI1, DYNC2H1, DYNLL1, DYRK1B, DZIP3, E2F4, E2F5, E4F1, ECH1, ECHDC2, ECI2, ECM1, ECSIT, EDAR, EDC4, EDRF1, EED, EEF1A1, EEF1D, EEF2KMT, EEIG1, EFCAB14, EFCAB7, EFEMP1, EFEMP2, EFHC1, EFNA1, EFTUD2, EGFL8, EGLN2, EGR2, EHMT1, EHMT2, EIF1, EIF2A, EIF2AK4, EIF2B4, EIF2B5, EIF3B, EIF3D, EIF3G, EIF3M, EIF4A1, EIF4A2, EIF4G1, EIF4G2, EIF5, EIF5A, EIF6, ELAC2, ELF3, ELF4, ELMO2, ELMOD3, ELOB, ELOVL1, ELP1, ELP5, EMD, EME1, EME2, EMG1, EML2, EML3, ENDOV, ENO2, EOGT, EPB41L2, EPC1, EPCAM, EPHA1, EPHB6, EPN2, EPN3, EPS8L2, ERBB2, ERBB3, ERCC2, ERCC3, ERI1, ERLIN1, ERLIN2, ESPL1, ESPN, ESRP2, ESYT1, ESYT3, ETHE1, ETV4, EWSR1, EXOC3, EXOC7, EXOSC10, EXOSC2, EXOSC8, EXOSC9, EZH2, F11R, F12, FAAH, FADS3, FAF2, FAH, FAHD2A, FAHD2B, FAM111A, FAM114A2, FAM131B, FAM133B, FAM135A, FAM219B, FAM234B, FAM241B, FAM3A, FAM50A, FAM76B, FAN1, FANCA, FANCG, FANCI, FANK1, FARSA, FASTK, FASTKD3, FASTKD4, FBF1, FBL, FBRSL1, FBXL6, FBXL8, FBXO27, FBXO9, FBXW5, FCGRT, FCHSD1, FCSK, FDX2, FDXR, FES, FGD2, FGD3, FGFR1, FHIP2B, FIBP, FIG4, FKBP1A, FKBP2, FKRP, FLAD1, FLII, FLNA, FLNB, FLOT1, FMNL1, FN1, FNBP1L, FNDC4, FNTA, FOXP1, FRMD5, FSAF1, FSCN2, FSTL3, FTH1, FTSJ1, FTSJ3, FUS, FXR1, FXYD3, FXYD5, FZD6, FZR1, G6PC3, GABARAPL1, GADD45B, GAK, GALE, GALK1, GALT, GAPDH, GARRE1, GARS1, GATD3, GBA1, GBA2, GBP1, GBP2, GBP3, GCA, GCDH, GDAP1, GDI1, GDI2, GDPD3, GET4, GFUS, GGA2, GGA3, GGH, GGNBP2, GIGYF1, GINS4, GIT1, GLA, GLG1, GLI2, GLS2, GLYCTK, GLYR1, GMFG, GMIP, GMPPA, GMPPB, GMPR2, GNAS, GNB2, GNB3, GNL3, GNPTG, GOLGA2, GOLGA8A, GOLGA8B, GON4L, GORASP1, GPAA1, GPAT3, GPAT4, GPATCH2L, GPATCH4, GPC1, GPD2, GPS1, GPS2, GRB7, GRHL1, GRHL2, GRINA, GRK2, GRN, GRSF1, GSAP, GSDMB, GSDMD, GSS, GSTK1, GSTP1, GSTZ1, GTF2F1, GTF2H2, GTF2H2C, GTF2H4, GTF3C1, GTF3C2, GTPBP2, GTPBP3, GTPBP4, GUCY1A1, GUK1, H2AZ1, H3-3B, HACL2, HADH, HADHA, HAGHL, HARS1, HARS2, HAT1, HAUS3, HAUS5, HAUS7, HAX1, HCFC1R1, HCN3, HDAC1, HDAC10, HDAC3, HDAC6, HDAC7, HDAC8, HDGF, HDLBP, HECTD3, HELLS, HELZ2, HEMK2, HERC5, HERPUD2, HEXA, HEXD, HEY1, HFE, HGS, HID1, HINT1, HIP1R, HIRIP3, HK1, HLA-A, HLA-B, HLA-C, HLA-DMA, HLA-F, HMBS, HMG20B, HMGA1, HMGN1, HMGN2, HMGXB3, HNRNPA1, HNRNPC, HNRNPD, HNRNPH1, HNRNPH3, HNRNPL, HNRNPLL, HNRNPM, HNRNPU, HOOK2, HPS4, HRAS, HSD11B1L, HSD17B2, HSD17B4, HSDL1, HSF1, HSF4, HSH2D, HSP90B1, HSPA9, HSPE1, HSPG2, HSPH1, HTRA2, HTT, HYOU1, HYPK, IBTK, ICAM3, IDH3A, IDH3B, IDI1, IFI16, IFI30, IFI44, IFRD2, IFT122, IFT140, IFT172, IFT22, IFT27, IFT43, IFT80, IFT88, IGF2R, IGHMBP2, IGSF9, IKBKB, IL11RA, IL12A, IL17RB, IL17RC, IL1B, IL32, ILF2, ILF3, ILK, ILKAP, IMP4, IMPDH1, IMPDH2, INF2, ING4, INO80E, INPP5J, INPPL1, INTS11, INTS15, INTS3, INTS6, INTS6L, INTS8, INVS, IPO4, IQCC, IQCE, IQCK, IQGAP3, IRAK1, IRF3, IRF5, IRF7, IRF9, ISCU, ISYNA1, ITFG2, ITGA2B, ITGA3, ITGA5, ITGB1BP1, ITGB4, ITGB6, ITPRID2, ITSN1, ITSN2, IZUMO4, JAG1, JAK1, JMJD7-PLA2G4B, JMJD8, JTB, KAT6B, KAT8, KATNB1, KCNAB2, KCNAB3, KCNN4, KDF1, KDM2B, KDM3A, KDM3B, KDM5B, KDM5C, KDM6A, KHDC4, KIAA1217, KIAA1671, KIF20A, KIF22, KIF2A, KIFBP, KIFC2, KIZ, KLC2, KLF16, KLF4, KLF8, KLHDC2, KLHDC4, KLHDC9, KLHL21, KLHL35, KMT2D, KMT5C, KRABD2, KRI1, KRIT1, KRT13, KRT15, KRT17, KRT18, KRT5, KRT6A, KRT8, KRT80, KRTCAP2, KTN1, L3MBTL1, L3MBTL2, LAMA1, LAMB2, LAMP1, LARGE2, LARP1B, LARS1, LAT, LCN2, LCOR, LDAF1, LDAH, LDLRAP1, LEMD2, LEMD3, LFNG, LGALS9, LIG3, LIMD2, LIME1, LIN37, LLGL1, LLGL2, LMF2, LMLN, LMNA, LMNTD2, LMO2, LOC102724594, LONP1, LPCAT3, LPCAT4, LRCH4, LRP1, LRP8, LRRC41, LRRC46, LRRC57, LRSAM1, LRTOMT, LRWD1, LSM7, LSR, LSS, LTA4H, LTBR, LTC4S, LTK, LUC7L, LYPD3, LYPLA2, LYRM9, LZTR1, LZTS3, MACF1, MAD2L2, MAEA, MAF1, MAGED1, MAGED2, MAGED4, MAGED4B, MAGIX, MAGOHB, MAMDC4, MAN2A2, MAN2B1, MAN2C1, MANBA, MANSC1, MAP2K2, MAP2K7, MAP3K1, MAP3K12, MAP3K14, MAP3K6, MAP3K7, MAP4K2, MAP7D1, MAPK10, MAPK12, MAPK7, MAPK8IP3, MAPKBP1, MARCHF6, MARF1, MARS1, MAT2A, MAT2B, MATR3, MAU2, MBD1, MBD6, MBNL2, MBP, MCAM, MCM10, MCM3AP, MCM7, MCM9, MCOLN1, MCRIP1, MCRIP2, MCRS1, MDK, MDP1, MECR, MED1, MED12, MED13L, MED15, MED16, MED17, MED23, MED25, MED8, MEGF6, MEN1, METTL17, METTL23, METTL25B, METTL3, METTL4, METTL5, MFAP2, MFF, MFN1, MFN2, MFSD12, MFSD2A, MFSD8, MGAT4B, MIB2, MICAL1, MICAL2, MICALL2, MICU2, MIEF1, MIF4GD, MIIP, MINK1, MITD1, MKNK2, MKRN1, MLF2, MLST8, MLX, MLXIP, MLXIPL, MMAB, MMP11, MMS19, MMS22L, MNMIP1, MOB2, MOCS2, MOGS, MOK, MORF4L1, MOSPD3, MOV10, MPDU1, MPDZ, MPHOSPH8, MPPE1, MPV17, MRNIP, MROH1, MROH6, MRPL2, MRPL20, MRPL23, MRPL28, MRPL4, MRPL49, MRPL52, MRPL55, MRPS18A, MRPS22, MRPS24, MRRF, MSH5, MSL1, MSL3, MSRB1, MST1, MSTO1, MT1X, MT2A, MTA1, MTA2, MTCH1, MTF2, MTG1, MTHFD1, MTHFR, MTMR11, MTMR2, MTO1, MTUS1, MTX1, MUS81, MUTYH, MVB12A, MVD, MX1, MXD3, MYBBP1A, MYD88, MYL6, MYL6B, MYO15B, MYO18A, MYO7A, MYO9B, MYSM1, MZF1, N4BP2L2, NAA10, NAA25, NAA40, NABP1, NABP2, NACA, NADSYN1, NAGK, NAGPA, NAGS, NAPA, NAPEPLD, NAPRT, NARF, NARS1, NAT9, NBEAL2, NBPF14, NBPF26, NBPF9, NCAPD2, NCAPG2, NCAPH2, NCF1, NCK1, NCKIPSD, NCLN, NCOR2, NDEL1, NDRG2, NDRG4, NDUFA10, NDUFA11, NDUFAF7, NDUFB10, NDUFS2, NDUFS3, NDUFS7, NDUFV1, NECAB3, NECAP1, NECAP2, NEDD1, NEDD4L, NEIL1, NEIL2, NEK1, NEK8, NEK9, NELFCD, NELFE, NEMF, NEURL4, NF1, NF2, NFATC4, NFE2L1, NFKB2, NFKBIA, NFKBID, NGDN, NGLY1, NICN1, NID2, NIP7, NISCH, NIT1, NIT2, NKIRAS2, NKTR, NLK, NLRC5, NME3, NME4, NMRAL1, NMRK1, NNT, NOC3L, NOL11, NOL3, NOL8, NOMO1, NONO, NOP16, NOP2, NOP53, NOP56, NOSIP, NOTCH4, NOXRED1, NPAS2, NPC1, NPEPL1, NPEPPS, NPHP1, NPHP3, NPHP4, NPIPA1, NPIPB4, NPM2, NPR2, NPRL2, NR1H2, NR1H3, NR2C1, NR2C2, NR3C1, NRBP2, NSD1, NSMAF, NSMCE1, NSMF, NSUN5, NT5C, NT5C2, NT5C3B, NT5DC2, NUBP2, NUCB1, NUCLEOLIN, NUDT17, NUDT22, NUDT5, NUDT6, NUDT8, NUMA1, NUP160, NUP54, NUP62, NUP85, NUP88, NXF1, OAZ1, OBSL1, OCEL1, OCIAD2, OGFOD2, OGG1, OGT, ORAI1, ORC2, ORMDL1, OS9, OSBPL2, OSGEPL1, OST4, OTUB1, OTUD5, OVGP1, OXA1L, OXSM, P2RX4, P3H1, P3H3, P4HA2, P4HTM, PA2G4, PABIR3, PABPC1, PABPC4, PACS2, PADI1, PADI2, PAF1, PAK6, PAN2, PAQR6, PARN, PARP1, PARP10, PARP9, PAWR, PAX6, PAXX, PBXIP1, PCBP2, PCBP4, PCCB, PCK2, PCNX2, PCSK4, PCSK7, PCYT1A, PCYT2, PDCD2L, PDCD6, PDE4DIP, PDGFC, PDHB, PDLIM4, PDPR, PDXDC1, PDZD11, PDZD7, PELP1, PER1, PER3, PEX1, PFAS, PFDN5, PFKL, PFKM, PGAP1, PGAP2, PGAP3, PGGHG, PHAF1, PHB2, PHC1, PHF1, PHF12, PHF19, PHGDH, PHIP, PHKG2, PHLDB1, PHPT1, PI4KA, PIANP, PIAS3, PICK1, PIDD1, PIEZO1, PIGA, PIGH, PIGO, PIGQ, PIGS, PIGT, PIGV, PIH1D1, PIK3C2B, PIK3CA, PILRB, PIN1, PINK1, PIP4K2C, PIP4P1, PIP5KL1, PISD, PITPNM1, PITRM1, PKD1, PKD2, PKN1, PKP3, PLAGL1, PLCB2, PLCD1, PLCD4, PLD2, PLD3, PLEKHA1, PLEKHG3, PLEKHG5, PLEKHH2, PLEKHJ1, PLEKHM2, PLEKHN1, PLK2, PLK3, PLOD3, PLPBP, PLPP5, PLSCR1, PLSCR3, PLXDC1, PLXNB1, PLXNB2, PLXNB3, PML, PMM1, PMM2, PMPCA, PNISR, PNKP, PNP, PNPLA2, PNPLA6, PNPO, PNPT1, PODXL, POFUT2, POGLUT2, POGZ, POLD1, POLE3, POLG, POLK, POLL, POLM, POLR1C, POLR2E, POLR2G, POLR2I, POLR2J3, POLR3C, POLR3GL, POMGNT1, POMT1, POMT2, POMZP3, POP5, POR, PORCN, POT1, PPFIA4, PPIA, PPIE, PPIL2, PPM1F, PPM1M, PPME1, PPOX, PPP1CA, PPP1R12C, PPP1R16A, PPP1R35, PPP1R7, PPP1R8, PPP2CB, PPP2R1B, PPP2R2A, PPP2R2B, PPP2R2D, PPP2R3B, PPP2R5D, PPP4C, PPP5C, PPT1, PQBP1, PRB3, PRC1, PRDM5, PREB, PREX1, PRG2, PRICKLE3, PRICKLE4, PRIM1, PRKAG1, PRKAG2, PRKCSH, PRMT2, PRMT5, PROSER3, PRP4K, PRPF31, PRPF38B, PRPF39, PRPF40B, PRR11, PRR14, PRR29, PRR5, PRRC2A, PRRG2, PRRT3, PRX, PSD4, PSMA1, PSMA4, PSMB10, PSMB4, PSMB8, PSMB9, PSMC1, PSMC3IP, PSMC4, PSMC5, PSMD10, PSMD11, PSMD12, PSMD13, PSMD2, PSMD4, PSMD8, PSME1, PSME2, PSRC1, PTBP1, PTBP2, PTCD3, PTCH1, PTDSS2, PTGES2, PTGS2, PTK7, PTMA, PTPN18, PTPN21, PTPN6, PTPRF, PTPRM, PTPRS, PTPRZ1, PTTG1, PWP2, PWWP3A, PYCR1, QARS1, QKI, QRICH1, QSER1, QTRT1, R3HCC1, RAB11FIP1, RAB15, RAB24, RAB26, RAB34, RAB3IP, RAB43, RAB4B, RAB7A, RABEPK, RABGGTA, RABGGTB, RABL6, RACK1, RAD17, RAD23A, RAD50, RAD51D, RAD52, RAD54L2, RAD9A, RALGAPA1, RALGDS, RAN, RANBP1, RANBP3, RANGRF, RAP1GAP, RAPGEF3, RASSF4, RASSF7, RAVER1, RBBP7, RBCK1, RBM25, RBM3, RBM33, RBM39, RBM41, RBM45, RBM5, RBM6, RBM8A, RBMX, RC3H2, RCCD1, RCHY1, REC8, RELA, RELB, RELL2, RELT, REPS1, REST, RETREG2, REV1, REX1BD, REXO2, RFC5, RFNG, RGL2, RGL3, RGP1, RGS12, RGS2, RHBDF1, RHBDF2, RHBG, RHOC, RHOT2, RHPN1, RIN3, RIOK1, RIOK3, RIPOR1, RLIG1, RMC1, RMND5B, RMP64, RNASEH2A, RNASEH2B, RNASEH2C, RNASEK, RNF10, RNF103, RNF123, RNF126, RNF167, RNF185, RNF207, RNF213, RNF214, RNF215, RNF220, RNF40, RNF44, RNH1, RNPC3, RNPEPL1, ROBO3, ROMO1, RPAIN, RPAP1, RPGR, RPL10, RPL10A, RPL11, RPL13, RPL13A, RPL14, RPL17, RPL18, RPL18A, RPL19, RPL23, RPL28, RPL3, RPL30, RPL31, RPL37A, RPL38, RPL4, RPL6, RPL7A, RPL8, RPL9, RPLP0, RPLP1, RPP21, RPP30, RPRD1A, RPS10, RPS11, RPS13, RPS15, RPS15A, RPS16, RPS17, RPS18, RPS2, RPS20, RPS23, RPS26, RPS27, RPS27A, RPS27L, RPS28, RPS3, RPS4X, RPS6KB1, RPS6KB2, RPS7, RPS9, RPSA, RRAS, RREB1, RRM2, RRP12, RRP8, RSKR, RSRC2, RSRP1, RTF2, RTTN, RUFY1, RUNDC3A, RUSC1, RUVBL2, RWDD2B, S100A13, SACS, SAFB, SAMD8, SAMD9L, SAMHD1, SAP30BP, SART1, SASS6, SAT2, SBF1, SCAMP2, SCARB1, SCARB2, SCHIP1, SCLY, SCNN1D, SCRIB, SCRN2, SCYL1, SDC3, SDK1, SEC13, SEC14L1, SEC14L2, SEC23A, SEC24C, SEC31B, SELENOS, SEMA3B, SEMA4B, SEPTIN3, SEPTIN4, SEPTIN5, SEPTIN7, SERAC1, SETD4, SETD5, SETD6, SETDB1, SETMAR, SF1, SF3A2, SF3B1, SFI1, SFT2D1, SGCE, SGK1, SGSM2, SGSM3, SH2D3A, SH3BP2, SH3TC1, SH3TC2, SHFL, SHISA5, SHKBP1, SHMT2, SHPRH, SIGMAR1, SIMC1, SIPA1, SIPA1L1, SIRT2, SIRT6, SIRT7, SKIC2, SKIL, SLAIN2, SLC10A3, SLC12A4, SLC12A6, SLC20A1, SLC22A5, SLC25A1, SLC25A11, SLC25A3, SLC25A37, SLC25A39, SLC25A45, SLC26A6, SLC27A1, SLC29A1, SLC2A1, SLC2A11, SLC2A4RG, SLC2A6, SLC33A1, SLC33A2, SLC35A5, SLC35B1, SLC35C1, SLC35H1, SLC37A4, SLC38A7, SLC39A10, SLC39A9, SLC3A2, SLC41A3, SLC44A1, SLC44A2, SLC48A1, SLC4A11, SLC4A2, SLC50A1, SLC52A2, SLC52A3, SLC5A6, SLC66A1, SLC6A9, SLC75A1, SLC7A6, SLC7A6OS, SLC9A6, SLU7, SLX4, SMAD3, SMARCA1, SMARCB1, SMARCC2, SMARCD3, SMARCE1, SMC4, SMIM15, SMOX, SMPD4, SMTN, SMYD2, SNAP23, SNRNP25, SNRNP48, SNRPA1, SNRPE, SNX15, SNX16, SNX17, SNX21, SNX22, SNX27, SOCS2, SOD2, SORBS3, SPACA6, SPAG4, SPAG5, SPAG7, SPAG8, SPATA20, SPATA7, SPECC1L, SPEG, SPG7, SPHK1, SPIN3, SPINT2, SPOCD1, SPRYD3, SPSB3, SPTAN1, SRA1, SREBF1, SREK1, SRP14, SRRM1, SRRM2, SRSF1, SRSF2, SRSF4, SRSF5, SRSF7, SSB, SSBP4, SSH3, SSR2, SSR4, SSRP1, SSX2IP, ST3GAL1, STARD10, STARD3, STARD3NL, STARD5, STARD9, STAT2, STAT5B, STAT6, STIL, STING1, STK11, STK16, STK40, STMN1, STOML2, STRADA, STRN4, STUB1, STX10, STX16, STX18, STX4, STXBP2, SUGP2, SULF2, SUN1, SUN2, SUOX, SUPT6H, SUPT7L, SYMPK, SYNE2, SYNE4, SYNM, SYT8, SYTL1, SYTL3, SYVN1, SZT2, TAB3, TACO1, TAF15, TAF1C, TAF1D, TAF6, TAF9B, TAMM41, TANC1, TAP1, TAPBPL, TARDBP, TASOR2, TATDN1, TBC1D20, TBC1D25, TBCA, TBCE, TBK1, TBL3, TCAIM, TCEA2, TCEAL4, TCF25, TCF3, TCF4, TCF7, TCIRG1, TCOF1, TDG, TDRKH, TECR, TEDC2, TEFM, TEPSIN, TERF2, TFAP2A, TFAP4, TFG, TFPI, TGFB1I1, TGFBI, TGOLN2, THADA, THAP7, THBS1, THOC1, THOC6, THOP1, THUMPD1, TIAL1, TIMCC, TIMELESS, TIMM10B, TIMM17B, TIMM21, TINAGL1, TINF2, TJAP1, TJP2, TKFC, TKT, TLN2, TM4SF1, TM7SF2, TMC6, TMED9, TMEM107, TMEM116, TMEM120A, TMEM126B, TMEM132A, TMEM138, TMEM141, TMEM145, TMEM147, TMEM150A, TMEM161A, TMEM175, TMEM184A, TMEM185A, TMEM191B, TMEM191C, TMEM205, TMEM208, TMEM214, TMEM218, TMEM222, TMEM234, TMEM25, TMEM250, TMEM259, TMEM33, TMEM41B, TMEM59L, TMEM79, TMEM80, TMEM8B, TMEM91, TMEM94, TMEM98, TMSB4X, TMTC4, TMUB2, TMX2, TNFAIP2, TNFRSF10B, TNFRSF14, TNFRSF25, TNK1, TNRC6A, TNS3, TONSL, TOP3B, TOPBP1, TOX4, TP53, TPCN1, TPM1, TPM2, TPM3, TPM4, TPP1, TPP2, TPR, TPT1, TRA2A, TRABD, TRAF4, TRAPPC11, TRAPPC13, TRAPPC4, TRAPPC6B, TRERF1, TREX1, TRIM16, TRIM2, TRIM21, TRIM22, TRIM27, TRIM28, TRIM31, TRIM33, TRIM41, TRIM66, TRIM69, TRIP10, TRIP6, TRMT1, TRMT13, TRMT2B, TRMT6, TRMU, TRNAU1AP, TROAP, TRPM4, TRPM7, TRPT1, TRPV1, TSC1, TSC2, TSEN2, TSEN34, TSEN54, TSLIG2, TSLIG3C, TSPAN1, TSPAN17, TSPAN31, TSPAN4, TSPYL2, TSSK4, TSTD1, TTC14, TTC19, TTC23, TTC3, TTC31, TTC5, TTC8, TTLL3, TTLL6, TUBA1A, TUBA1B, TUBA4A, TUBB6, TUBB8, TUBGCP4, TUBGCP6, TXNDC12, TXNRD2, TYMP, U2AF1, U2AF1L4, UAP1L1, UBA5, UBA52, UBC, UBE2D3, UBE2Q1, UBE2T, UBE2V1, UBE3A, UBL5, UBQLN1, UBR1, UBXN1, UBXN11, UBXN4, UBXN6, UCK1, UCKL1, UGP2, UHMK1, ULK2, ULK3, UNC119, UNC13D, UNC45A, UNC93B1, UQCRC1, UQCRQ, UROD, USE1, USF2, USP11, USP14, USP15, USP16, USP20, USP21, USP34, USP39, USP42, USP5, UVSSA, VAMP1, VARS1, VARS2, VASH2, VAT1, VCP, VDAC2, VEPH1, VIM, VMA12, VPS13B, VPS13D, VPS16, VPS26C, VPS28, VPS37A, VPS51, VPS52, WAC, WBP1, WDR11, WDR12, WDR13, WDR19, WDR24, WDR45, WDR46, WDR48, WDR54, WDR55, WDR6, WDR70, WDR73, WDR74, WDR81, WDR83, WDR90, WDR97, WDTC1, WFDC2, WHR1, WHRN, WRAP53, WWP2, XAB2, XBP1, XPNPEP1, XPO1, XPOT, XRCC1, YARS1, YBX3, YDJC, YIF1A, YIF1B, YIPF3, YJU2B, YWHAB, ZBED11, ZBTB17, ZBTB21, ZBTB35, ZC3H11A, ZC3H14, ZC3H18, ZCCHC18, ZCCHC8, ZDHHC12, ZDHHC13, ZDHHC23, ZDHHC4, ZDHHC5, ZFAND1, ZFAND2B, ZFC3H1, ZFP62, ZFP69B, ZFPL1, ZFTA, ZFYVE19, ZFYVE26, ZGPAT, ZKSCAN1, ZMIZ2, ZMYM2, ZMYM3, ZMYM5, ZNF10, ZNF12, ZNF160, ZNF181, ZNF226, ZNF232, ZNF248, ZNF266, ZNF275, ZNF276, ZNF3, ZNF311, ZNF317, ZNF333, ZNF34, ZNF383, ZNF419, ZNF438, ZNF446, ZNF517, ZNF518B, ZNF577, ZNF587B, ZNF593, ZNF598, ZNF653, ZNF655, ZNF662, ZNF692, ZNF7, ZNF711, ZNF714, ZNF76, ZNF789, ZNG1A, ZNHIT6, ZSCAN2, ZSCAN25, ZSCAN31, ZSWIM7, ZSWIM8, ZSWIM9, ZWINT, ZYX, ZZZ3
